Paper: PMC9409485
Gene lists read by software from the paper's tables and supplementary files (Rummagene). Names were converted to human gene symbols, whatever the organism studied; row order is not kept.

Column: ijms-23-09299.nxml--Marker
Caption: Studies that provide insight into potential tissue markers in ALS are summarized in **Table 2**  Proteomic studies in ALS focused on biomarker discoveryTDP43CalmodulinATP5DUCHL1MAP2GPNMBGelsolinClusterinCD5LFicolin 3α-1-antichymotrypsinAmyloid beta A4 proteinChitinase-3-like protein 1(CHI3L1)Chitinase-3-like protein 2(CHI3L2)Chitotriosidase-1 (CHIT-1)Ubiquitin carboxyl-terminal hydrolase isozyme L1 (UCHL1)CAPGCRYABPFN1TFRCTREM2TXNDC17NEFMUBA1NIR
Genes (14): ATP5F1D, CAPG, CD5L, CRYAB, GPNMB, MAP2, NEFM, NOC2L, PFN1, TFRC, TREM2, TXNDC17, UBA1, UCHL1
